Paper: PMC9837120
Gene lists read by software from the paper's tables and supplementary files (Rummagene). Names were converted to human gene symbols, whatever the organism studied; row order is not kept.

Column: 41598_2023_27435_MOESM5_ESM.xlsx-Table_S3-Unnamed_2
Caption: 95% CI 0.80–0.95. The AUC values for all genes are shown in Supplementary Table **S3**  Supplementary Table 3
Genes (11): PARP10, RNASE2, EVI5L, ACOT2, TMEM131, TNFRSF1B, SAC3D1, PHF1, P4HB, SLA2, BSDC1

Column: 41598_2023_27435_MOESM4_ESM.xlsx-Table_S2-Gene
Caption: the PPI network through the immune system. Specific information is presented at Supplementary Table **S2**  Supplementary Table 2
Genes (13): SMAD4, STUB1, CCR1, ITGA5, TLN1, PARP1, CST7, MNDA, CTCF, ITGAV, CSF1R, RNASE2, CD300LF
